Gene lists read by software from the paper's tables and supplementary files (Rummagene). Names were converted to human gene symbols, whatever the organism studied; row order is not kept.

Genes (5): MUC1 SMARCD1 PAX6 ANK2 ASXL3
Column: EPI4-10-635-s002.docx-0-Unnamed_1

Paper: PMC12014929
